Gene lists read by software from the paper's tables and supplementary files (Rummagene). Names were converted to human gene symbols, whatever the organism studied; row order is not kept.

Genes (10): SLC10A4, F7, F8, PROZ, CD1A, SLC25A5, C4A, CD4, C3, F3
Column: ANS0972-7531-22-176.nxml--Electrode
Caption: eye open alert state of recording. Findings in different frequency bands are as follows (**Table 1**)  Effect of short term memory load on Absolute Power as compared to basal eye open alert condition:FP1FP2F3FZF4F7F8C3CZC4T3T4T5T6P3PZP4O1O2

Paper: PMC4481553
